Paper: PMC9360417
Gene lists read by software from the paper's tables and supplementary files (Rummagene). Names were converted to human gene symbols, whatever the organism studied; row order is not kept.

Column: Table_8.XLSX-annotation-genename
Caption: Using overlapped DEMGs and the targets of DEMs, 72 miRNA-m6A-genes were obtained **Supplementary Table S8**  miRNA-m6A-genes in E10 and E19  Click here for additional data file
Genes (57): ZBTB16, ATP6V1G1, BORA, MACROH2A2, NDUFA1, KIF23, KCNAB1, EPHB6, RHOBTB1, TMEM164, RASL10A, TMEM240, UQCRH, ASB9, TKT, RD3L, DYNLT1, CKMT2, NSG2, EPHB1, ATP6V0A1, MBP, MSRA, TMEM141, EPHA4, OTULINL, ST8SIA1, UBE2B, ECI1, SCNN1A, KGD4, NTMT2, RDH10, CCND2, CYP27C1, WNT7B, RAP1GAP, VSTM4, BNC2, F8, LRRTM1, ERLIN1, EGFL7, PGK1, SLC25A42, SEMA4D, DOLPP1, LRRTM3, TMEM161A, LRRC39, DTL, CD320, SUCLG1, CCND1, NKAIN2, P2RX5, ANKRD13A

Column: Table_7.XLSX-hyper-up-Unnamed_1
Caption: and DMGs. We overlapped DEGs and DMGs to produce 651 DEMGs in this study (**Supplementary Table S7**)  Shared genes by overlapped DEGs and DMGs, (DEMGs) in E10 and E19  Click here for additional data file
Genes (140): AMN, PRKAG3, PRDX3, NMRK2, ADIPOQ, WAS, MKNK1, CLCN1, TPM3, KBTBD13, NDUFB7, P2RX5, NDUFB3, TMOD4, SLC60A1, MICOS13, SDHB, DECR1, RASL10A, AK1, UQCRQ, CARNS1, ETFA, SCN4A, IFI27L1, TPI1, IDH3B, KBTBD12, MAPKAPK3, AUH, YIPF7, COX6A1, BCKDHB, CKMT2, TCEA3, UQCRH, QRSL1, ATP5F1D, F8, ATP5MC3, SSPN, CCL1, RGS5, PLCD4, COX7B, MAP3K8, UQCR10, NDUFAB1, COQ6, UQCRC2, MTHFD2, NDUFA1, NDUFS6, YPEL2, PPP1R27, NDUFB6, COX4I2, KLHL30, ATP5MJ, RGS16, ZNF366, MAP3K6, CASQ2, PM20D2, NDUFS7, TXNIP, NDUFA2, ATP5MK, ATP5PD, LRRC39, HOPX, KCNIP1, STRIP2, TNNI2, NDUFS2, NDUFB5, COX17, ADGRL4, ECHS1, ITGB1BP2, ATP6V0A1, ADSS1, SLC25A4, NHERF4, PPIF, NDUFA5, NDUFC2, PGK1, COL6A3, ECI1, SLC9A2, FHOD1, IDH2, ATP5F1C, SESN2, ONECUT3, CD320, ACOT13, PSPH, FH, ACKR5, NDUFB2, ATP6V1G1, TMEM141, ATP5MF, FBP2, NIPSNAP2, EGFL7, ANKRD2, IDH3A, ABCG2, ZBTB16, UQCRB, COX6C, NDUFB1, LAMB2, ATP1B4, NDUFA6, ECH1, MDH2, SUCLA2, TRIM54, COX5A, NDUFV2, KGD4, ME3, TMEM182, NDUFB10, CLUH, COQ7, CSTA, SDHD, DCUN1D2, HIBADH, PACSIN3, SUCLG1, FBXO40, EGF, GPR157, CDC42EP3

Column: Table_7.XLSX-hyper-down-Unnamed_1
Genes (269): WTIP, KIF21B, PPIH, DHX38, SLC13A3, ABI2, POLA1, NPM3, THOC1, RAB11B, JAM3, DDX5, ARID3A, DROSHA, EGFR, CD48, P4HB, KIF26B, HMGB3, ADORA1, LMNB1, SLC27A3, ANP32E, TMOD2, HNRNPH3, CD80, GUSB, NSG2, SACS, CTU2, LGI2, GPATCH2, BNC2, SAE1, TUBB2B, POMT2, ATP7A, GRIA3, CEBPZ, TKT, KATNA1, CHTF18, ATP11B, ACTR2, IPO9, CEP131, GNG2, PDIA5, NPM1, PMVK, DDX51, LARP7, POLR1C, SARNP, NCAPG, CHODL, GRAP, OTULINL, NUDC, BOP1, IRAG2, KCNMB4, HNRNPA1, LRRTM3, ARHGAP35, BSN, FBXL7, MDK, CNN2, KPNA2, SMC3, TTC27, ACLY, MARF1, ANKRD13A, MICALL1, PAPOLA, UBE2O, HNRNPM, CSNK1G1, TUBA3E, GAS2L1, SLC9A6, SRRM1, GRB2, CBX5, DDOST, SPDL1, RDH10, BCLAF1, ERLIN2, PPIL1, RUVBL1, TRIQK, SET, CTNND1, MOGAT1, WDR47, NEFL, PSPC1, PHC3, RNMT, KDELR3, RSPH3, TDRP, SNRPD2, AKR1D1, ADAMTS7, LIPA, PAICS, SNRPG, ACTG1, HNRNPDL, PAFAH1B2, PYGL, LASP1, KAZN, DYNLT1, FBP1, PSMC3IP, RUVBL2, FGFR2, ILKAP, CCNB2, RAP2C, SEC22B, SSRP1, ODF2, RAD54L2, PPIL3, TERB1, NCAPH2, CNOT1, CSTF2, BRMS1L, TMEM132A, GABPB2, EXOSC7, HMGB1, OTUB1, RBM19, CFDP1, RAP1GDS1, ING4, NUP133, MGA, EBF3, PRSS12, SHISAL1, SRSF1, TOP2A, CPD, NUP205, RNF115, ARG2, GATAD2B, HCN2, GLT8D2, RPS6KB1, ALYREF, KIF18A, DDX27, SF3B3, WDHD1, SMARCB1, HDAC2, ORC4, DDX10, NEO1, KIF23, NCOR2, PUM1, SRP14, PDGFRA, CTXN1, ADH1C, NCAPD2, DSTN, U2AF1, RGS10, HPF1, ANKRD17, RCC2, OSCP1, LRP6, NCOA6, HECW2, RAP2B, TBCK, THOC3, NKX6-1, CREB5, TIMELESS, XRCC6, NECTIN4, SQLE, ZFPM1, ANAPC1, CSRNP3, STT3A, ANGPT1, YWHAB, GNG5, ZCCHC7, MED27, EPB41L1, SCAMP5, KIDINS220, NOTCH2, HYOU1, XPO7, RNASEL, CDK8, PSTK, CELF2, YTHDF1, TLR4, SH3PXD2A, SEC11A, PPP1R14B, ARHGDIB, PUS1, TARDBP, ALG8, SPTBN1, ICOSLG, PTPRS, TESC, ADAM10, PSMD2, SPOCK2, SORCS1, URB1, LEO1, RNF26, SEC23A, B9D1, DYNC1I2, THOC5, ERI3, TUBA1B, DYNC2I2, TUBB4B, NONO, CRNKL1, TAX1BP3, SBF1, SMARCE1, CPSF6, LRRC1, HMG20B, PCDH8, TXNDC12, ILF2, CCDC171, ZFAND2A, HNRNPH2, RBMX, TNMD, CFAP36, RNF24, CCT5, SRGAP1, TTL, CNOT8, SFPQ, LIG3, TAF15, MAT1A

Column: Table_7.XLSX-hypo-up-Unnamed_1
Genes (176): SCNN1A, AFG1L, BHLHE40, ADPRH, TMCC2, SLC16A3, TMEM117, KLF13, DUSP28, TCIM, FAHD1, TSC22D3, CAPN3, LRRC39, ADRA1B, PLPP7, HIBCH, EGLN1, CDH20, PHOSPHO1, RAP1GAP, LIPT2, CASQ2, ATG9B, FAM81A, PPARGC1A, DUSP10, OLFML2A, ST3GAL6, JUN, MTUS1, SLC35D1, NXNL1, DUSP1, SIK1, KLHDC3, ECHDC1, REEP1, ACSS2, HHATL, NT5C3A, CLUH, KIAA0513, AMY1A, NHERF4, SYNPO2L, TMEM161A, ANKRD33B, USP2, TOB1, RBM38, USP28, IMMT, TOGARAM2, MYBPH, BTBD1, LGALSL, RALY, GADD45A, NDUFS3, MSRA, COL6A3, TENT5B, RYR3, BAG3, TNFRSF8, USP13, KLF15, CPT2, TMEM233, TMEM120A, ANO8, ADGRF5, DNAJC28, DHRS7B, CD36, APOBEC2, ITIH5, CAND2, CLIP4, PAQR9, HPDL, CNKSR1, P2RX5, TFEB, MIMS1, CMTM8, SMPX, UBXN2A, PPM1A, TRIM7, FAM124B, MYO18B, ORAI1, OTUD7A, DBT, JPH1, RD3L, HTR1A, MICOS10, UBE2B, SLC25A12, SRL, FAM117A, VWA8, OSBP2, MMUT, ACO2, DNAJB5, MAPKAPK3, ZNF385C, ETFRF1, COQ8B, HS3ST1, ETFDH, ANK1, SNCG, ACADS, RASL12, KLHL41, RCSD1, COQ5, UGT8, SUCLG1, ZC3H12C, MAVS, CACNG1, SLC25A34, PPP1R12B, P2RY1, VEGFA, EGF, LSMEM1, CLCN1, PMP2, NLRC5, DNAJB9, DRC11, PRKAB2, FGF13, FHIP1B, KLHL31, CDC42EP3, BCORL1, IP6K3, MTERF2, SLC25A42, HJV, XIAP, STK11, PIK3R6, ST6GAL1, PRKAA2, PLCD4, SEMA7A, CA4, MBP, SGK1, MRPL2, NT5C1A, AR, RAB17, TMOD4, HSPB3, AGPAT2, DEPTOR, CAVIN1, MIEF2, NDUFS5, MYOT, NDUFV3, ANTKMT, DBNDD2, KCNJ2, NTMT2, TEX2

Column: Table_7.XLSX-hypo-down-Unnamed_1
Genes (1116): ANKIB1, PRR5, CCSER1, MAP1A, MTMR8, GPM6A, NLGN1, HCN2, INTS12, LRP6, NECAP2, POLD3, FAT3, URB1, RHNO1, PDGFA, AGAP1, ZNF148, ZFHX4, SC5D, KIRREL3, TGFBRAP1, PTPN6, CBX4, NIBAN1, ING2, FAM20B, ODF2, TBC1D2B, TBC1D9, HMMR, GXYLT1, LHFPL2, TUBB, ZEB2, FGD3, OGFRL1, GINS3, RDH10, MKRN2, FAT2, TTL, TMEM240, CGRRF1, APBA1, GLI3, PDCD11, CSGALNACT1, ATXN1L, NKD1, HPS4, BMP7, HOXA11, TXNDC11, ADGRA1, AXIN2, UPF2, RASSF2, QSER1, CMIP, AACS, AP1G2, DAPK1, GPR162, ZP3, YTHDF1, SYT11, XPO6, EYA2, GMPS, ETAA1, NRXN1, SPRY2, DHRS3, WDR82, AKAP9, NUCKS1, DOLPP1, CCDC186, TANC1, CLIP2, FRYL, KIF24, PLEKHJ1, PTEN, FPGT, TMEM268, PHIP, GPR135, CUX2, CTCFL, PINX1, TRPM7, LRR1, RNF126, HAS2, TBCCD1, TIPE1, SH3PXD2B, PARG, DLX3, TRIM59, ST3GAL1, CYP1B1, EP300, SPPL3, ADORA2A, CNOT8, MKX, ABHD17B, SGO1, ERRFI1, PTCH1, MIS18BP1, SIPA1L1, PHAX, FIGNL1, DAAM1, TACR1, CEP63, NCOA3, CPNE4, GNA13, DAPP1, PLCL1, PTPRD, PASK, PAFAH1B2, SLITRK6, BRIP1, ZNF292, NETO2, BORCS5, TP73, MSH6, TNFAIP2, RAB31, EPB41L5, KCNK13, DISP1, ERLIN1, SLC37A2, MTCL2, EIF4G3, ZNF319, CDYL2, RHOU, CAMSAP2, MAP3K1, STIL, AHR, TENM3, RNF8, ADAMTS10, EWSR1, BACE1, RNASEL, EP400, KCNN3, USP12, TRAPPC9, GNG4, SLC6A15, BSN, CREB1, MBTD1, HNRNPR, PDE10A, RD3, WDHD1, CWC22, MICAL3, EPHA3, GLI1, HOXD12, NCDN, MCC, SOCS2, CEP112, DIS3L2, PLXNB3, CDC7, RHOBTB1, DNAJC10, TNC, SLC39A6, PBX4, AMER3, PDE9A, LUZP1, SOX14, LRIG3, ADGRL3, SAMD11, IFITM5, ADD1, FYB1, RAP2A, MMP16, CEP192, SHROOM2, CCND1, DNAI1, LMNB1, PMEPA1, LCT, SFRP2, PCDH18, CENPE, ESF1, ANTXR2, DDX51, GEMIN5, ZCCHC2, ENC1, KCNAB1, KREMEN1, SEMA4D, GPR18, THEMIS2, LRRTM1, KCNK12, PHLPP1, ICE2, SLC66A1, SUCO, TMEM278, CNOT12, KALRN, YAP1, ARID5B, MED16, PLAGL2, VAV2, F2RL1, DIDO1, HOXA4, AXIN1, LYAR, NINJ1, VPS18, PHF20, CYYR1, DIMT1, KIF27, MOB1A, ITPRIP, WDR44, SYT12, RBM33, SEMA5B, KIAA0930, PHF14, ZNF469, IRS1, RIPOR3, HDAC4, KDM5A, AMBRA1, ADGRG6, INHBB, DCLK3, IGDCC3, C8orf34, HIPK1, CGGBP1, TMPO, HIVEP1, CALHM2, AIDA, TSC22D2, PPHLN1, SHOX2, TMEM108, HECA, RND3, ACVR2A, METTL14, RABGAP1, GLE1, ANKLE2, BEND3, PCDH9, CDCA7L, MEX3D, ITGB3, PATZ1, NUP214, MAP3K3, ADAMTS15, RHOT2, HECW2, KLHL35, TCF7L1, DPP10, SLC22A23, GNA12, MGA, RASL11B, GABBR2, TACC3, IGFBP4, FAM131B, MSMO1, NUP50, SLC66A2, SH3RF3, INO80D, PRR11, TGFB3, RAB11FIP2, PTPRF, TENM4, BACE2, ORMDL3, HSPA13, ZDHHC17, DENND2B, FIRRM, MED1, ITPKA, TSHZ2, NHSL3, PTPRS, SHQ1, UBQLN4, SLC47A1, SLX4, INPP5E, EME1, MAML2, MOB3B, LRRC8D, ST8SIA1, SERTAD4, SYT7, TMEM200B, NCKIPSD, GPR21, ZFAND4, FGFR2, B3GNT9, ROR2, SDK1, TRMT5, ZNF704, CEP57, DCLRE1C, KLF12, NCOR2, CDC25A, ASB3, DBF4, ASXL1, PLEKHO1, MYOG, DLG3, PIAS4, ZIC2, TFCP2, TRERF1, CENPO, SLC45A4, FAT1, AURKA, GCNT2, CENPI, BRD1, RABL6, RHOJ, CGAS, PARD6G, ERCC4, R3HCC1, RICTOR, PXYLP1, CHCHD5, TBX6, TRIO, PUS7, NUFIP2, HOXA2, ILDR1, CHST1, FOXP3, SLC26A2, BMP2K, TNS3, ANTXR1, PCDH17, RBM15, PCNX4, ZNF384, MDN1, TWIST2, CDK6, ARAP2, IL16, MAD1L1, NR3C2, SFR1, HECW1, BRF2, OPRD1, SACS, IRAG2, RBM12, NCAPG, GALNT13, LNX1, LIG3, AMER1, YOD1, PCNT, RANGAP1, TET2, TIAM2, DNAJB1, LANCL3, PREX1, MEOX1, MCM2, PRKDC, FBXL18, TIPE3, NTN3, TGIF2, OBI1, BCL11A, PRRC2C, DNAJC9, CEP250, CCP110, TNR, DYNLT1, DYNC2I2, DDR1, MLEC, GTSE1, TNFAIP8, STK32B, APC, DHCR7, MYO9A, TRRAP, RPS6KB1, APC2, IL17RD, MVK, PTPN13, MYCN, GPATCH1, STOX2, COL25A1, MOB3C, MCPH1, KIAA1549, HNRNPU, KCNJ3, WEE1, LRIG2, LRRN1, NKAIN4, TSNAX, SCAF11, TRAF1, CNTLN, TMEM229B, POSTN, LDB1, EPHB1, PDZRN3, ZDHHC8, AK4, EVC2, SPIRE1, CEP135, TMEM192, LRRN4, ADGRB1, ENTPD5, ORC2, PPP4R1, THUMPD3, NUBP2, KRT5, CENPH, SRPX2, SLC30A10, IGF2BP3, PWWP2A, CDKL5, DDX10, TAMM41, AMOT, STARD4, FAM20C, TNRC6B, MAP6, GNE, NRF1, FLVCR2, ATP10B, MYD88, LYPLA2, B3GNT5, SERPINB5, CCDC3, ARFGAP1, ADAR, PYM1, GALNT9, MAPK10, ZDHHC23, DAAM2, ACTR5, ANKRD44, RNF19B, SEMA3A, RAB32, E2F3, ADAM10, WDR47, GBF1, EPHA4, KLHL36, ZNF462, PAK5, PRR14L, RAPH1, TSKU, ATRIP, RRP1B, WDR86, DENND10, AAGAB, PCDH7, SYNRG, ANKHD1, KLHL27, GCC1, ARID1B, PIK3R1, CENPL, GLI2, DENND3, VSTM4, SCML2, ZNF654, LRRC7, TMEM164, MLLT1, WNT7A, CACNA1G, MAP1B, HOXA5, METRN, SKI, GPATCH2L, MTSS2, HEATR6, SFRP1, XG, ITGA8, FANCB, PRMT3, ARHGAP40, CBLB, KIF26A, GCNT7, CDR2, TMEM178B, GRIN3B, PLXNA1, GCNT1, ZNF451, KCNH5, DSP, GPR27, ABTB3, ROR1, NEMP2, OXSR1, DVL2, RFTN2, ARSJ, INO80C, RNF128, TPCN1, CRLF3, SLC5A7, CHAF1A, LEMD3, KERA, EMX2, CELF3, TBX4, NCAM1, BCL9, TSHZ3, MSANTD3, CNTNAP5, KLHL14, NFIX, MAP1LC3C, RAVER2, FOXM1, HOXA10, TRPS1, ZNF536, TRANK1, KLHL11, PAK1, HS2ST1, HMCN1, CPA6, ANP32B, TMEM209, APCDD1, ITPR1, PARD3B, RCOR3, ZNF302, GFRA4, EN2, STMN4, EFL1, FSTL4, LIMK2, ARHGAP5, SLC25A37, SCN3B, URB2, EXT1, RNF150, ZC3H10, PANX2, NFATC3, ERCC6L, JAG1, TRIM24, ORC5, CABIN1, THSD4, TAF3, ADAMTS3, RAD51B, MTMR4, ETV6, YLPM1, DNAAF2, E2F7, MARCHF1, TICAM1, ZBED4, KAT6A, KMT5B, RBBP8, BRCA1, TCF20, IQCH, RUNX1T1, RNF208, SFXN1, DSG2, NKAIN2, PACSIN1, AAK1, PRKCI, TRIM33, TENT4B, MEGF9, LIMA1, LGI2, RTKN2, TMTC3, CCDC14, LNX2, C1GALT1, WWC2, STK35, KCNS2, FAXC, UBE2O, LARP1, CELF5, CNNM4, KANSL2, VGLL3, SFMBT2, CCDC149, IGF1R, SUGP2, SLC16A10, PAXIP1, PRDM2, DOCK11, CRAMP1, EPHB3, WNT16, ICOSLG, FARP1, FGF7, ADGRA3, NPAS3, ZBTB5, SLC39A9, TSPOAP1, CBLL1, TSHZ1, PLEKHB1, YDJC, KCTD1, SCAMP4, TCOF1, KPNA1, MPHOSPH10, SFRP4, DNMT3B, ATF7IP, USP49, TAB2, DLL1, DPF3, GATAD2B, SEC16A, PELI2, IPO9, ARHGAP11A, SP3, B3GAT1, SF3A2, SLX4IP, BNC1, FLRT3, ZNF518B, CENPM, ASXL3, UBTF, ADAMTS6, BCLAF1, IL17RA, BASP1, FANCI, ATL1, LRRC17, QRICH1, PUM3, CORIN, PAX7, GOLGA7, SEL1L, MEOX2, TMPRSS9, PYGO1, FGF3, FBXO39, DGCR2, VIRMA, OSGIN2, ST6GALNAC5, TAF1B, TCEANC2, ZNF362, PRRG1, RARB, NAALADL2, VCAN, CHSY1, NHS, BRINP3, PMS2, KANK1, FBXO5, LIN28B, AGO3, MANSC1, ASPM, CNNM2, CCNJ, BLM, PRKD3, GPR153, SH3PXD2A, DENND2A, EGFR, KDM2B, DCLRE1A, PPP1R26, PAK4, PRICKLE2, THAP12, HOXA13, NUP42, BCR, AUTS2, MACROH2A2, LRRC8B, SSTR4, BLTP3B, NEMP1, NCOA6, KCNAB2, PCDHGC3, GPR176, KCNK1, FAT4, SLC35E3, FAM169A, DACT1, SCN3A, FAM107B, TUBB1, MSL2, CLCF1, IL1RAPL1, CETN1, DDX6, TRABD2B, DTL, BRD3, BRF1, SPRED1, AHCTF1, CGNL1, ASTN1, SHROOM3, SENP1, TRMT61A, FAM120B, WARS2, CRYBG2, BMP2, MCM9, AGAP3, TNFAIP1, MAT1A, MEX3A, LIMK1, ARHGEF17, CENPF, PDE3B, CPAP, XPR1, SPR, ADAM23, SH3RF1, PITX1, FGFR4, ABCA2, GRM7, JAKMIP2, C3orf70, SLC38A7, ABL2, RBM12B, WDR18, BCAN, TDP1, CHST13, OSBPL10, SUV39H1, SALL1, SHISA9, SLC35F2, CACNA1E, IFT54, PHACTR3, PDE7A, SLC35E2B, CACFD1, GALNT1, NCAN, KCTD15, BICC1, P3H4, IFT22, GJC2, HJURP, CEP170, KIF26B, SPTLC3, KIAA1549L, FOXP4, BICRAL, PPME1, LCOR, CKAP2L, SLC2A10, SETD2, CPED1, VPS26B, SLC49A3, GINS2, PRDM15, PBX3, NMUR1, PABPC1, LATS1, RGS9BP, CSRNP1, OSBPL11, CD44, RAB39B, TICRR, VANGL2, SLC25A38, NHSL1, METRNL, ANKRD50, SLC25A36, E2F4, TRIM29, PTHLH, NDP, INHBA, MYBL2, TMEM35A, PIK3C2A, SNX18, CDK20, NEK2, BEAN1, PAICS, CENPC, MMP28, LRRTM2, ARF6, DDX49, RNF216, SCAF8, GPC4, DFFA, RAD54L2, MPP3, ALCAM, TMEM200A, EYA3, JPT1, FOXK1, SNAI1, RFLNA, SYNDIG1L, PRICKLE1, EPB41L1, BMPR1A, KAT6B, HMCES, ACTB, DLGAP2, GRID2, ASB6, EPHB6, SOBP, RHOBTB2, ASB9, STAC, ATP8B1, TP53BP1, CCND2, CASP8AP2, ZNRF3, CHST15, HSD17B7, SPECC1L, BORA, PPP1R8, ST6GALNAC3, FJX1, SPPL2B, HSD3B1, JAK3, TLL1, HOXA3, BAZ1B, HOXA9, SLC29A3, EHMT1, TPBG, TMTC2, KIAA0319, NDST4, LOXL2, TRHDE, TGS1, GRB2, PPRC1, DENND5A, TXNRD1, CYP27C1, PANX1, STK38, PTPRT, GPR161, OBSL1, PAK2, CYP51A1, B4GALT7, RPP30, GPR137C, PLXNB2, CDH11, NFIB, TMTC4, FLVCR1, RSPRY1, WTIP, TBXAS1, WNT7B, SMAD6, BEND4, WAPL, JADE3, CSNK1G1, PABIR1, TEX10, TERF1, HIC2, PISD, PHLDB2, NUP153, BARD1, DDX24, OGFOD1, ZMYND19, MAD2L1BP, SLC30A7, PIGU, RIF1, FGF4, ERC1, ASIC1, SLC25A48, CCNE2, OTUD4, BAHD1, PRDM1, B9D1, AKAP11, TOE1, GALNT18, PRDM10, DCLRE1B, GNPDA1, TYRO3, STAM, C1QL2, TRAPPC8, DBNDD1, FOXN2, NEFL, DOK1, CHRNB4, CSRNP2, TRAF4, HEBP1, FAM171A1, JAG2, IFT140, LRRCC1, ITGB3BP, CDC40, ZNF516, NKRF, SPATA17, EIF2AK3, LPAR5, FREM2, OGG1, ABL1, CHD9, SRCIN1, CBX2, SPRY1, MEX3B, SOX11, ACTA2, GRIA2, DICER1, RIPK1, PEAK1, ANKRD6, PIK3R4, GFOD2, NELFA, GTF2E2, MYO3A, ENTPD7, P2RY4, RFX2, CUL4B, TOX3, TNFRSF11A, DEPDC1B, FOXRED2, GALNT2, ATF1, TRMT6, CDK14, FAM110B, ARHGEF10, AFF2, GRIA4, S1PR2, CDK12, USP37, RIC8B, RRBP1, ZBTB39, SPI1, ZNF507, GNAZ, ANKLE1, GEN1, DLX6, KDM3B
